Paper: PMC12220710
Source: Rummagene, which extracts columns of genes from supplementary tables. Genes are given as human symbols even where the study used another organism, and not in the table's order.

Column: NRR-21-598.nxml-Table_1-Mitophagy_receptor
Genes (8): FKBP8 FTMT PHB2 SAMM50 FUNDC1 BNIP3 AMBRA1 BCL2L13
